Paper: PMC4568439
Gene lists read by software from the paper's tables and supplementary files (Rummagene). Names were converted to human gene symbols, whatever the organism studied; row order is not kept.

Column: v1.xml-Table_2-Gene_Symbol
Genes (35): HOXA1, ARRB1, SNAP25, HES5, NDE1, TSPO, SORBS3, GRIN1, CYP2D6, SLC1A2, PPP1R1B, PDE4A, GFAP, DLX1, SLC1A3, S100B, GRM3, ITPR1, FEZ1, GABRG2, CTNNA3, PLCB1, SPRY2, AKT3, PHGDH, GRM5, GABBR1, SLC32A1, NAT1, NTRK3, ADCY3, GABRA4, GRIA2, SLC7A11, GRIA1
